Paper: PMC9271745 (part 2 of 11)
Source: Rummagene, which extracts columns of genes from supplementary tables. Genes are given as human symbols even where the study used another organism, and not in the table's order.

Column: Table_1.xlsx-AD-Unnamed_30
Caption: gene cluster containing the gene or process of interest can be extracted from the **Supplementary Data**  Click here for additional data file
Genes (66): ANLN, ATM, BIRC5, BUB3, CCND2, CCNE2, CCNF, CCNY, CDC20, CDC25B, CDC7, CDK14, CDK18, CDK5, CLEC2L, CTDP1, DPYSL4, E2F8, ECT2, ELK4, ERCC1, ESRRG, FAM174B, LMF1, LMTK1, MAD1L1, MCMDC2, MDC1, MELK, MGMT, MND1, NDEL1, PANK3, PAXIP1, PCBD1, PHLDB1, PIAS4, PIN1, POLG, POU6F2, RAD18, RAD51C, RIBC2, RNF8, RPA2, SETX, SIK3, SLC35D2, SMC1B, SPIDR, SPO11, SUMO3, SYCE3, TBC1D1, TCL1A, TERT, TEX14, THNSL2, TSPYL5, UVSSA, WRN, YWHAE, ZER1, ZNF154, ZNF662, ZYG11A

Column: Table_1.xlsx-AD-Unnamed_31
Caption: gene cluster containing the gene or process of interest can be extracted from the **Supplementary Data**  Click here for additional data file
Genes (89): ANKLE1, B3GALT4, BYSL, CCT7, CDK11B, CNOT12, CPEB2, CRIP3, CTIF, DDX24, DICER1, DNAJA2, DNAJA3, DNAJA4, DNAJB6, DOCK4, EIF1B, ELL2, EMG1, ENDOV, ERI3, EXD3, EXOSC1, EXOSC2, FAM3C, GIGYF2, GLE1, GPATCH2L, GTF2A2, HENMT1, HNRNPA1, HSP90AA1, HSPB7, IFI16, KLHDC4, KLHDC8A, LINGO3, MCF2L, MLF2, MLKL, MOV10L1, MSI2, NFIX, NIPAL4, NPB, NSUN2, NT5DC1, NUP214, NUP85, OAZ1, PARP10, PCMT1, PLEC, POLR1A, POLR2H, POP7, PPIL1, PRIMA1, PSMA1, PSMA8, PSMC6, PUF60, PUS7L, PWP2, RAN, RANBP17, RCCD1, RNF220, RPL28, RPL29, RPL38, RPL4, RPS14, RPS18, SEC11C, SERP2, SF1, TAF5L, TMC3, TMCC2, TMEM53, TP53I11, TSPYL1, TXNL1, URB2, WDR46, XPOT, ZC3H3, ZZEF1

Column: Table_1.xlsx-AD-Unnamed_32
Caption: gene cluster containing the gene or process of interest can be extracted from the **Supplementary Data**  Click here for additional data file
Genes (67): ACER2, ADCK1, ADCK2, ARL6IP6, BEST1, CAPN7, CCDC167, CEP164, CERKL, CHMP6, CROCC, CRTAC1, CXXC5, DNAH17, DNAI1, DNAI2, DNALI1, DNHD1, DRC1, DYNC1I1, DYNC2H1, EML6, FAM220A, FBXO47, FEZ1, GOLGA7B, GUCY2D, HLCS, KIAA0513, KIF19, KIF1A, KIF25, KIF6, KLC2, MAP7, MAPRE3, MKS1, MVB12B, NPHP4, NRL, NUDT2, ODF2, PCNT, PDE6B, POC1A, PTH2R, RCVRN, RGS11, RGS6, RGS9, RNASE1, RNASET2, RP1L1, SLC38A12, SLC6A13, SPAG6, SPTLC2, SSTR3, TBCA, TBCEL, TMED8, TMEM218, TTC8, TTLL6, TTYH2, TTYH3, TUBB2B

Column: Table_1.xlsx-AD-Unnamed_33
Caption: gene cluster containing the gene or process of interest can be extracted from the **Supplementary Data**  Click here for additional data file
Genes (46): ABTB3, ACVR2B, ADARB1, AMOTL1, ARHGAP8, ARMC3, ASGR2, ATP6V0B, ATP6V0C, BMP7, BMPR1B, CLEC18A, ENTREP1, FADS6, GDF6, GPR142, GPR146, GPR160, HID1, LDLRAD4, LHPP, MAPKAP1, MFSD1, MIMS1, NEDD4L, OTUD1, OTUD7B, PHLPP1, PMEPA1, PRR5L, RGMA, RPTOR, RXFP4, SGK1, SLC39A1, SLC39A11, SMAD6, SMAD7, SMURF1, TGFB3, TMTC2, TNK2, TSC22D1, USP13, WNK1, WWP2

Column: Table_1.xlsx-AD-Unnamed_35
Caption: gene cluster containing the gene or process of interest can be extracted from the **Supplementary Data**  Click here for additional data file
Genes (1323): AAGAB, AAK1, ACAP1, ACAP2, ACAP3, ACBD3, AFTPH, AGAP1, AGAP6, AGFG1, AGFG2, AGR3, ALG1, ALG10, ALG10B, ALG12, ALG13, ALG14, ALG2, ALG3, ALG5, ALG6, ALG8, ALPK3, ALS2, ALS2CL, AMBRA1, AMPH, ANK1, ANKDD1B, ANKFY1, ANKMY1, ANKRD10, ANKRD27, ANKRD40, ANKRD45, ANKRD46, ANKRD50, ANXA7, AP1B1, AP1G1, AP1G2, AP1M1, AP1S1, AP1S2, AP1S3, AP2A1, AP2A2, AP2B1, AP2M1, AP2S1, AP3B1, AP3B2, AP3D1, AP3M1, AP3M2, AP3S1, AP3S2, AP4B1, AP4E1, AP4M1, AP4S1, AP5B1, AP5M1, AP5S1, AP5Z1, APPL1, APPL2, ARAP2, ARB2A, ARCN1, ARF1, ARF3, ARF4, ARF5, ARF6, ARFGAP1, ARFGAP2, ARFGAP3, ARFGEF1, ARFGEF2, ARFIP1, ARFIP2, ARFRP1, ARL1, ARL10, ARL11, ARL15, ARL16, ARL17A, ARL17B, ARL4A, ARL5A, ARL5B, ARL5C, ARL6IP1, ARL6IP4, ARL6IP5, ARL8A, ARL8B, ARL9, ARMC12, ARV1, ASAP1, ASAP2, ASAP3, ASCL5, ATF6, ATG10, ATG101, ATG12, ATG13, ATG14, ATG16L1, ATG16L2, ATG2A, ATG2B, ATG3, ATG4A, ATG4B, ATG4C, ATG4D, ATG5, ATG7, ATG9A, ATL1, ATL2, ATL3, ATOSA, ATP10B, ATP10D, ATP11A, ATP11B, ATP11C, ATP13A5, ATP8A1, ATP8A2, ATP8B2, ATP8B4, ATP9A, ATP9B, AVL9, B3GALNT2, BAIAP2L2, BCAS4, BCL2L13, BCL2L14, BCL2L15, BECN1, BET1, BET1L, BIN1, BIN2, BIN3, BLOC1S2, BLOC1S3, BLOC1S4, BLOC1S5, BLOC1S6, BLTP3B, BLZF1, BMP2K, BNIP1, BNIP3, BNIP3L, BORCS5, BORCS6, BORCS7, BORCS8, BROX, C10orf67, C10orf88, C11orf24, C11orf42, C11orf65, C12orf60, C17orf75, C19orf12, C19orf25, C19orf73, C1orf122, C1orf174, C2CD5, C2orf68, C6orf62, C9orf72, CA5B, CACFD1, CALCOCO2, CALR, CALU, CAMLG, CANX, CAPN7, CAVIN3, CC2D1A, CCDC121, CCDC186, CCDC43, CCDC91, CCIN, CCPG1, CCZ1, CCZ1B, CD163L1, CD300C, CD55, CD59, CDC50A, CDC50B, CDIPT, CDNF, CDR2L, CEP57L1, CEP85L, CFAP276, CFAP47, CFAP68, CHM, CHML, CHMP1A, CHMP2A, CHMP2B, CHMP3, CHMP4B, CHMP5, CHMP6, CHMP7, CIMIP2A, CIMIP6, CKAP4, CLBA1, CLGN, CLHC1, CLINT1, CLTA, CLTB, CLTC, CLTCL1, CLVS1, CNIH1, CNIH2, CNIH3, CNIH4, CNPY2, CNPY3, CNPY4, CNST, COBLL1, COG1, COG2, COG3, COG4, COG5, COG6, COG7, COG8, COPA, COPB1, COPB2, COPE, COPG1, COPG2, COPZ1, COPZ2, CPD, CRACR2A, CREG1, CRELD1, CRELD2, CRYBG3, CSDC2, CTDSPL2, CTSC, CTSZ, CUX1, CUX2, CYBC1, CYSRT1, CYTH1, DAB2, DAD1, DAP, DCBLD1, DCST2, DDAH1, DDAH2, DDHD1, DDHD2, DDOST, DENND1A, DENND1B, DENND1C, DENND2A, DENND2B, DENND2C, DENND2D, DENND3, DENND4A, DENND4B, DENND4C, DENND5A, DENND5B, DENND6A, DENND6B, DGCR6L, DIPK1A, DIPK2A, DNAJB11, DNAJB9, DNAJC10, DNAJC13, DNAJC28, DNAJC3, DNAJC6, DNASE1L1, DNASE2, DNM1, DNM2, DNM3, DOLK, DOLPP1, DOP1A, DPAGT1, DPM1, DPM2, DPM3, DPY19L2, DPY19L3, DPY19L4, DRAM1, DSTYK, DTNBP1, DYM, EBAG9, EBLN2, EDEM1, EDEM2, EDEM3, EEA1, EEIG1, EEIG2, EFR3A, EFR3B, EGFLAM, EHD1, EHD2, EHD3, EHD4, EI24, EIF2AK3, EIPR1, ELMOD1, ELMOD2, ELMOD3, EMC1, EMC10, EMC2, EMC3, EMC4, EMC6, EMC7, EMC8, EMC9, ENPP4, ENTHD1, ENTR1, EPB42, EPDR1, EPG5, EPN1, EPN2, EPN3, EPS15, EPS15L1, ERGIC1, ERGIC2, ERGIC3, ERN1, ERO1A, ERO1B, ERP27, ERP29, ERP44, EVA1A, EVI5L, EXOC1, EXOC2, EXOC3, EXOC3L2, EXOC4, EXOC5, EXOC6, EXOC6B, EXOC7, EXOC8, EXPH5, F5, F8, FAM110D, FAM13B, FAM162B, FAM174B, FAM181A, FAM184A, FAM204A, FAM217B, FAM227B, FAM91A1, FCHO1, FCHO2, FCHSD1, FICD, FIG4, FKBP11, FKBP14, FKBP2, FKRP, FKTN, FNDC7, FOXRED2, FRMD4A, FUNDC1, FYCO1, GABARAP, GABARAPL1, GABARAPL2, GAK, GAL3ST4, GANAB, GANC, GAPVD1, GARIN1A, GARIN1B, GARIN4, GARIN5A, GBF1, GCC1, GCC2, GCSAML, GDI1, GDI2, GET1, GET3, GGA1, GGA2, GGA3, GLCCI1, GMCL1, GNPTAB, GNPTG, GOLGA1, GOLGA2, GOLGA3, GOLGA4, GOLGA5, GOLGA8A, GOLGA8B, GOLGB1, GOLIM4, GOLPH3, GOLPH3L, GOPC, GORAB, GORASP1, GORASP2, GOSR1, GOSR2, GPAA1, GPR78, GRTP1, GSKIP, GTPBP2, GXYLT1, GXYLT2, HACE1, HBB, HBM, HBQ1, HDHD2, HDX, HEATR5A, HEATR5B, HECTD4, HERC1, HERPUD1, HERPUD2, HGS, HILPDA, HIP1, HIP1R, HM13, HPS1, HPS3, HPS4, HPS5, HPS6, HSP90B1, HYCC1, HYCC2, HYOU1, ICA1, ICA1L, IER3IP1, IGF2R, IGSF10, IKBIP, IMPA1, IMPA2, INPP1, INPP4A, INPP4B, INPP5A, INPP5B, INPP5E, INPP5F, INPP5J, INPP5K, IP6K1, IP6K3, IPMK, IPPK, IQCK, IST1, ISYNA1, ITFG1, ITPK1, ITPKA, ITPKB, ITPKC, ITSN1, ITSN2, IZUMO4, KANK4, KBTBD12, KDELR1, KDELR2, KIAA0319, KIAA0319L, KIF13A, KIF16B, KLHDC8B, KRT9, KRTCAP2, KXD1, LAMP2, LAPTM4A, LARGE1, LDLRAD2, LEPROT, LEPROTL1, LETMD1, LHFPL1, LINGO3, LMAN1, LMAN2, LMAN2L, LMBRD2, LMCD1, LNPEP, LNPK, LONRF3, LRCH4, LRP3, LRRC28, LRRC37A2, LRRC37A3, LRRC58, LRRC59, LRRN4, LRSAM1, LUZP1, LY6D, LYST, M6PR, MADD, MAGT1, MAMDC2, MAMDC4, MAN1A1, MAN1A2, MAN1B1, MAN1C1, MAN2A1, MAN2A2, MANBAL, MANEA, MANF, MAP1A, MAP1LC3A, MAP1LC3B, MAP1LC3B2, MAP1LC3C, MAST4, MBTPS1, MBTPS2, MCFD2, METRN, METTL26, MIA3, MICALL1, MIGA1, MIGA2, MINPP1, MITD1, MKRN2OS, MLEC, MLF2, MLPH, MMGT1, MOGS, MON1A, MON1B, MON2, MOSPD2, MOSPD3, MPDU1, MPPE1, MPZL2, MPZL3, MREG, MSANTD1, MTM1, MTMR1, MTMR12, MTMR14, MTMR2, MTMR3, MTMR4, MTMR6, MTMR7, MTMR8, MTMR9, MVB12A, MVB12B, MYDGF, MYO5A, MYO5B, MYO5C, MYRIP, NAGPA, NALF2, NAPA, NAPB, NAPG, NAT16, NBAS, NBEAL2, NBR1, NCALD, NECAP1, NECAP2, NENF, NHLRC4, NICOL1, NIF3L1, NIPA1, NIPSNAP1, NIPSNAP3A, NPIPA5, NRBF2, NSF, NUMBL, NXPE3, NYAP1, NYAP2, OCEL1, OCRL, OPTN, OSBP, OSBP2, OSBPL10, OSBPL11, OSBPL1A, OSBPL2, OSBPL3, OSBPL6, OSBPL7, OSBPL8, OSBPL9, OST4, PACS1, PACS2, PACSIN2, PANK1, PBXIP1, PCDH8, PCED1A, PCED1B, PCMTD1, PCSK4, PDCD6IP, PDIA2, PDIA3, PDIA4, PDIA5, PDIA6, PDIK1L, PDZD8, PGAP1, PGAP2, PGAP3, PGAP4, PGBD4, PHETA1, PHETA2, PHLDB1, PHTF1, PI4K2A, PI4KA, PI4KB, PICALM, PIGA, PIGB, PIGC, PIGF, PIGG, PIGH, PIGK, PIGL, PIGM, PIGN, PIGO, PIGP, PIGQ, PIGT, PIGU, PIGV, PIGW, PIGX, PIGZ, PIK3C2A, PIK3C2B, PIK3C2G, PIK3C3, PIK3R4, PIKFYVE, PIM3, PIP4K2A, PIP4K2B, PIP4K2C, PIP4P1, PIP4P2, PIP5K1A, PIP5K1B, PIP5K1C, PIP5KL1, PKDCC, PLAGL2, PLCB3, PLCB4, PLCD1, PLCD3, PLCD4, PLCE1, PLCH1, PLCH2, PLEK2, PLEKHA3, PLEKHA5, PLEKHJ1, PLEKHM1, PLEKHM2, PLEKHM3, PLIN2, PLIN3, PLPPR1, PM20D2, PODN, POGLUT2, POGLUT3, POM121L12, POMGNT1, POMGNT2, POMK, POMT1, POMT2, POU5F2, PPIC, PPIP5K1, PPIP5K2, PPM1H, PREB, PRKCSH, PSD, PSD4, PTAR1, PTPN23, PTRHD1, PXDC1, PYURF, RAB10, RAB11A, RAB11B, RAB11FIP1, RAB11FIP2, RAB11FIP3, RAB11FIP4, RAB11FIP5, RAB12, RAB13, RAB14, RAB15, RAB17, RAB1A, RAB1B, RAB20, RAB21, RAB22A, RAB24, RAB27A, RAB27B, RAB28, RAB29, RAB2A, RAB2B, RAB30, RAB31, RAB32, RAB33A, RAB33B, RAB34, RAB35, RAB36, RAB38, RAB39B, RAB3D, RAB3IL1, RAB3IP, RAB40A, RAB40AL, RAB40B, RAB40C, RAB43, RAB4A, RAB5A, RAB5B, RAB6A, RAB6B, RAB7A, RAB8A, RAB8B, RAB9A, RAB9B, RABAC1, RABEP1, RABEP2, RABEPK, RABGAP1, RABGAP1L, RABGEF1, RABGGTA, RABGGTB, RABIF, RABL2A, RABL2B, RABL3, RABL6, RADIL, RASEF, RASGEF1C, RASL11A, RB1CC1, RBSN, RCN1, REEP1, REEP2, REEP3, REEP4, REEP5, REEP6, REPS1, REPS2, RER1, RETREG1, RETREG2, RETREG3, RFESD, RFT1, RGP1, RHBDD1, RHOBTB3, RIC1, RILP, RILPL1, RILPL2, RIN2, RIN3, RINL, RINT1, RMC1, RMDN2, RMDN3, RNASE1, RNF214, RPN1, RPN2, RPS6KC1, RSBN1, RSBN1L, RTKN2, RTN1, RTN2, RTN3, RUBCN, RUFY1, RUFY2, RUNDC1, RUNDC3A, RUSC1, RUSC2, S100A16, S100PBP, SACM1L, SAMD5, SAR1A, SAR1B, SBF1, SBF2, SCAMP3, SCFD1, SCFD2, SCIN, SCYL1, SCYL2, SDF2, SDF2L1, SEC11A, SEC11C, SEC13, SEC14L2, SEC16A, SEC16B, SEC22A, SEC22B, SEC22C, SEC23A, SEC23B, SEC23IP, SEC24A, SEC24B, SEC24C, SEC24D, SEC31A, SEC31B, SEC62, SEC63, SERP1, SERP2, SFT2D3, SGIP1, SGSM1, SGSM2, SGSM3, SH2D6, SH3BP5L, SH3GL2, SH3GL3, SH3GLB1, SH3TC2, SIDT2, SIPA1L2, SLC22A23, SLC25A44, SLC2A4, SLC33A1, SLC66A3, SLC9C2, SLFN13, SMAP1, SMAP2, SMCR8, SMIM13, SNAP23, SNAP29, SNAP47, SNAPIN, SNF8, SNN, SNX1, SNX10, SNX11, SNX12, SNX13, SNX14, SNX16, SNX17, SNX18, SNX2, SNX21, SNX22, SNX24, SNX25, SNX27, SNX3, SNX30, SNX31, SNX32, SNX33, SNX4, SNX5, SNX6, SNX7, SNX8, SNX9, SORCS1, SORCS2, SORL1, SORT1, SP4, SPART, SPAST, SPCS1, SPCS2, SPCS3, SPG11, SPG21, SPPL3, SPTB, SPTBN1, SPTBN2, SPTBN5, SQSTM1, SRRD, SSNA1, SSR1, SSR2, SSR3, SSR4, STAM, STAM2, STK35, STON2, STT3A, STT3B, STX10, STX11, STX12, STX16, STX17, STX18, STX19, STX1B, STX2, STX3, STX4, STX5, STX6, STX7, STX8, STXBP2, STXBP3, STXBP4, STXBP5, STXBP5L, STXBP6, STYK1, STYX, SUGCT, SURF2, SURF4, SYAP1, SYNJ1, SYNJ2, SYNRG, SYPL1, SYS1, SYTL2, SYTL3, SYTL4, SYTL5, SZRD1, TAPBPL, TAPT1, TASOR2, TBC1D1, TBC1D10A, TBC1D10B, TBC1D13, TBC1D14, TBC1D15, TBC1D16, TBC1D17, TBC1D19, TBC1D2, TBC1D20, TBC1D22A, TBC1D22B, TBC1D23, TBC1D24, TBC1D25, TBC1D2B, TBC1D30, TBC1D4, TBC1D5, TBC1D8, TBC1D8B, TBC1D9, TBC1D9B, TBCK, TECPR1, TECPR2, TEPSIN, TEX264, TFEB, TFG, TGFBRAP1, TGOLN2, TIGD1, TLDC2, TM9SF1, TM9SF2, TM9SF3, TM9SF4, TMBIM6, TMC7, TMCC2, TMCO4, TMED1, TMED10, TMED2, TMED3, TMED4, TMED7, TMED9, TMEM109, TMEM115, TMEM150A, TMEM154, TMEM165, TMEM167A, TMEM167B, TMEM184A, TMEM184B, TMEM184C, TMEM214, TMEM242, TMEM258, TMEM41A, TMEM41B, TMEM50A, TMEM50B, TMEM59, TMEM74, TMEM81, TMEM9, TMF1, TMT1A, TMTC3, TMTC4, TMX2, TMX3, TMX4, TNFAIP2, TNK1, TOGARAM1, TOM1L1, TP53INP2, TPBGL, TPD52, TPD52L1, TPD52L3, TPRG1, TPST1, TPTE2, TRAM1, TRAM1L1, TRAPPC1, TRAPPC10, TRAPPC11, TRAPPC12, TRAPPC13, TRAPPC2, TRAPPC2L, TRAPPC3, TRAPPC3L, TRAPPC4, TRAPPC6A, TRAPPC6B, TRAPPC8, TRAPPC9, TRIM3, TRIM45, TRIM69, TRIP11, TSG101, TSGA13, TSNARE1, TTC17, TTC7A, TTC7B, TUSC2, TUSC3, TVP23A, TVP23B, TXLNA, TXNDC11, TXNDC16, UBAP1, UBAP1L, UEVLD, UGGT1, UGGT2, ULK1, ULK2, ULK3, UNC13D, UNC50, USE1, USO1, USP6, USP6NL, UVRAG, VAC14, VAMP1, VAMP2, VAMP3, VAMP4, VAMP5, VAMP7, VAMP8, VAPA, VAPB, VIPAS39, VMP1, VPS11, VPS13A, VPS13B, VPS13C, VPS13D, VPS16, VPS18, VPS25, VPS26A, VPS26B, VPS28, VPS29, VPS33A, VPS33B, VPS35, VPS36, VPS37A, VPS37B, VPS37C, VPS37D, VPS39, VPS41, VPS45, VPS4A, VPS4B, VPS50, VPS51, VPS52, VPS53, VPS54, VPS8, VSIG1, VTA1, VTI1A, VTI1B, WASHC3, WASHC4, WASHC5, WDFY1, WDFY2, WDFY3, WDR41, WDR44, WDR45, WDR45B, WDR47, WDR7, WDR81, WIPI1, WIPI2, XXYLT1, YIF1A, YIF1B, YIPF1, YIPF2, YIPF3, YIPF4, YIPF5, YIPF6, YKT6, ZBED4, ZCCHC14, ZDHHC14, ZDHHC6, ZFP69B, ZFPL1, ZFYVE1, ZFYVE19, ZFYVE26, ZFYVE27, ZNF182, ZNF226, ZNF227, ZNF254, ZNF275, ZNF316, ZNF324B, ZNF347, ZNF425, ZNF429, ZNF441, ZNF490, ZNF544, ZNF548, ZNF550, ZNF557, ZNF559, ZNF585A, ZNF605, ZNF611, ZNF628, ZNF630, ZNF688, ZNF706, ZNF782, ZNF787, ZNF839, ZW10

Column: Table_1.xlsx-AD-Unnamed_36
Caption: gene cluster containing the gene or process of interest can be extracted from the **Supplementary Data**  Click here for additional data file
Genes (708): ABRAXAS1, ABRAXAS2, ACD, ADPRH, ANAPC1, ANAPC10, ANAPC11, ANAPC13, ANAPC15, ANAPC16, ANAPC2, ANAPC4, ANAPC5, ANAPC7, ANKLE1, ANKLE2, ANKRD16, ANKRD26, ANKRD28, ANKRD30A, ANKRD30B, ANLN, APEX1, APEX2, APLF, APTX, ARHGEF39, ART1, ART3, ART4, ART5, ASF1A, ATAD5, ATM, ATP23, ATR, ATRX, AUNIP, AURKA, AURKC, BABAM1, BABAM2, BARD1, BIRC5, BLM, BOD1, BOD1L1, BRAT1, BRCA1, BRIP1, BRSK1, BTBD3, BUB1, BUB1B, BUB3, C14orf39, C17orf67, C1QTNF4, C1orf159, CABLES1, CAMSAP2, CAMSAP3, CCDC107, CCDC180, CCDC25, CCDC69, CCDC90B, CCNA1, CCNA2, CCNB1, CCNB1IP1, CCNB2, CCNB3, CCND2, CCND3, CCNE1, CCNE2, CCNF, CCNG1, CCNG2, CCNI, CCNJ, CCNJL, CCNO, CCNY, CCNYL1, CDC14A, CDC14B, CDC16, CDC23, CDC25A, CDC25B, CDC25C, CDC26, CDC27, CDC6, CDC7, CDCA2, CDCA4, CDCA5, CDCA7, CDCA8, CDK1, CDK14, CDK15, CDK16, CDK17, CDK18, CDK2, CDK3, CDK4, CDK5RAP2, CDK6, CDKL3, CDKN1A, CDKN1B, CDKN1C, CDKN2C, CDKN2D, CDKN3, CDT1, CENPA, CENPB, CENPC, CENPF, CENPH, CENPI, CENPL, CENPN, CENPO, CENPP, CENPT, CENPW, CEP57, CETN2, CETN3, CFAP97, CHAF1A, CHAF1B, CHD1L, CHEK1, CHEK2, CHFR, CHRAC1, CHTF18, CHTF8, CIB1, CIMAP2, CINP, CIP2A, CIT, CKAP2, CKAP2L, CKAP5, CKS2, CLASP1, CLASP2, CLASRP, CLIP2, CLMN, CNPPD1, CPAP, CTC1, CTCFL, DBF4, DBF4B, DCLRE1A, DCLRE1B, DCLRE1C, DDIAS, DDX11, DMC1, DMRT2, DNA2, DNAJC9, DNHD1, DONSON, DSCC1, DSN1, DST, DTD1, DTL, DUT, E2F1, E2F2, E2F3, E2F4, E2F5, ECT2, EID2, EID2B, ELF1, EMD, EME1, EME2, EMID1, EMILIN3, ENDOV, EPCIP, ERCC1, ERCC4, ERCC5, ERCC6, ESCO1, ESCO2, ESPL1, ETAA1, EVI5, EXO5, EXOG, FAAP100, FAAP20, FAAP24, FAM149B1, FAN1, FANCA, FANCB, FANCC, FANCD2, FANCE, FANCF, FANCG, FANCI, FANCL, FANCM, FBH1, FBXO5, FEN1, FIGNL1, FIRRM, FOXM1, FOXN2, FZR1, G2E3, GADD45A, GADD45B, GADD45G, GAS2L3, GDAP2, GEN1, GINS1, GINS2, GINS3, GMNC, GMNN, GOLGA6L10, GTSE1, H1-0, H1-1, HAPSTR1, HAT1, HAUS1, HAUS2, HAUS3, HAUS5, HAUS6, HAUS8, HELB, HERC2, HFM1, HLTF, HMGB2, HMGN2, HMGN4, HMGN5, HORMAD1, HORMAD2, HPF1, HUS1, HYI, INCA1, ITGB3BP, JPT1, KIF11, KIF13B, KIF14, KIF15, KIF18B, KIF19, KIF20B, KIF21A, KIF21B, KIF22, KIF23, KIF26B, KIF27, KIF2A, KIF2C, KIF4A, KIF6, KIF9, KIFC1, KIFC2, KIFC3, KLHDC9, KNSTRN, KNTC1, KPNA2, LEMD1, LEMD3, LIG1, LIG4, LIN37, LIN52, LIN54, LIN9, LMF2, LMNA, LMNB1, LMNB2, LMNTD1, LRRC17, LRRC46, LRRC69, LRWD1, MACF1, MACROD1, MACROD2, MAD1L1, MAD2L1, MAD2L1BP, MAD2L2, MAGEC3, MAGEF1, MAGIX, MAP4, MAP7D1, MAP7D3, MAP9, MAPRE1, MAPRE2, MAPRE3, MARK4, MASTL, MAU2, MBD4, MCM3, MCM4, MCM5, MCM6, MCM7, MCM8, MCM9, MCMBP, MCMDC2, MCPH1, MDC1, MEI1, MEIOB, MELK, MGMT, MIS12, MIS18A, MIS18BP1, MLF1, MLH1, MLH3, MMS22L, MND1, MOK, MORC1, MPG, MSH2, MSH3, MSH4, MSH6, MTBP, MTUS2, MUS81, MUTYH, MYBL2, MYT1, MZT1, MZT2A, MZT2B, NASP, NBN, NCAPD2, NCAPD3, NCAPH2, NEDD1, NEIL1, NEIL2, NEK2, NFATC2IP, NHEJ1, NIPAL2, NIPBL, NSG2, NSL1, NSMCE1, NSMCE2, NSMCE3, NSMCE4A, NT5DC3, NTHL1, NUMA1, OARD1, OGG1, OIP5, OOSP2, ORC2, ORC3, ORC4, ORC5, PALB2, PARG, PARP1, PARP10, PARP11, PARP16, PARP2, PARP3, PARP4, PARP6, PARP8, PARPBP, PAXIP1, PCLAF, PCNA, PDS5A, PDS5B, PHLDA3, PHLDB2, PIAS4, PIF1, PKMYT1, PLK1, PLK2, PLK3, PLK4, PLPP7, PMF1, PMFBP1, PMS1, PMS2, PNKP, POC1A, POLA1, POLA2, POLB, POLD1, POLD2, POLD3, POLD4, POLE, POLE2, POLE3, POLE4, POLG, POLH, POLI, POLK, POLL, POLM, POLN, POLQ, POT1, PPP6R3, PRIM1, PRIM2, PRIMPOL, PRKDC, PROCA1, PROM2, PRR11, PSMC3IP, PSRC1, PTGDR, PTMA, PTMS, PTTG1, PURA, PURB, QNG1, RACGAP1, RAD1, RAD17, RAD18, RAD21, RAD21L1, RAD50, RAD51, RAD51AP1, RAD51AP2, RAD51B, RAD51C, RAD51D, RAD52, RAD54B, RAD54L, RAD9A, RADX, RBBP8, RBL1, RBL2, RCC2, RCHY1, REC8, RECQL, RECQL4, RECQL5, REPIN1, REV1, REV3L, RFC1, RFC2, RFC3, RFC4, RFC5, RFWD3, RHNO1, RIF1, RMI1, RMI2, RNASEH2A, RNASEH2B, RNASEH2C, RNF138, RNF146, RNF168, RNF212, RNF212B, RNF4, RNF8, RPA1, RPA2, RPA3, RPAIN, RRM1, RRM2, RTBDN, RTEL1, SACK1D, SAPCD2, SCAF11, SCAPER, SECTM1, SENP6, SERTAD1, SERTAD3, SET, SFI1, SFR1, SGO2, SHCBP1L, SHPRH, SIVA1, SKA1, SKA2, SKP2, SLAIN2, SLBP, SLC25A15, SLC26A8, SLC38A10, SLF1, SLF2, SLK, SLX4, SLX4IP, SMARCAD1, SMARCAL1, SMC1A, SMC1B, SMC2, SMC3, SMC4, SMC5, SMC6, SMUG1, SPAG4, SPAG5, SPATA22, SPC24, SPDL1, SPDYA, SPDYE2, SPDYE3, SPDYE5, SPEF1, SPIDR, SPMIP5, SPO11, SPRTN, STAG1, STAG2, STAG3, STIL, STMN1, STN1, STOX2, SUMO4, SUN1, SUN2, SUN3, SUN5, SWI5, SWSAP1, SYCE1, SYCE2, SYCP2, SYCP2L, SYCP3, SYNE1, SYNE2, SYNE3, TACC1, TACC2, TACC3, TCF19, TDG, TDP1, TDP2, TDRD3, TERF1, TERF2, TERF2IP, TEX11, TEX14, TEX15, TEX19, TFDP1, TIMELESS, TINF2, TIPARP, TIPIN, TLK1, TMEM201, TMEM43, TMPO, TMPRSS11F, TNKS, TNKS2, TOGARAM2, TOP1, TOP1MT, TOP2B, TOP3A, TOP3B, TOP6BL, TOPBP1, TOPORS, TOR1AIP1, TOR1AIP2, TOR3A, TP53BP1, TPX2, TRAIP, TRIM36, TRIP13, TSGA10, TSNAX, TSNAXIP1, TSPYL6, TTC38, TUBD1, TUBG1, TUBG2, TUBGCP2, TUBGCP3, TUBGCP4, TUBGCP5, TUBGCP6, UBE2C, UBE2T, UHRF1, UIMC1, UNG, USP1, VRK1, VRK2, WAPL, WDHD1, WDR48, WDR73, WDR76, WEE1, WEE2, WRN, WRNIP1, XPA, XPC, XRCC1, XRCC2, XRCC3, XRCC4, XRCC5, XRCC6, XRRA1, ZBTB14, ZBTB41, ZFR2, ZMYND15, ZNF121, ZNF169, ZNF180, ZNF208, ZNF223, ZNF239, ZNF284, ZNF350, ZNF439, ZNF597, ZRANB3, ZSWIM7, ZWILCH, ZWINT
